Paper: PMC12905883
Source: Rummagene, which extracts columns of genes from supplementary tables. Genes are given as human symbols even where the study used another organism, and not in the table's order.

Column: 40478_2026_Article_2223.nxml-Table_2-GS
Genes (15): ALDOA, ANXA1, ANXA2, CLTC, EEF1A1, EEF2, ENO1, FLOT1, GAPDH, HSP90AA1, HSP90AB1, HSPA8, SDCBP, YWHAE, YWHAZ

Column: 40478_2026_2223_MOESM1_ESM.docx-4-GS
Genes (12): APOA2, DPY30, EWSR1, GLUD1, HMGCS1, KRT72, KRT85, MINK1, PDHB, PRH1, PRR4, SYNE1

Column: 40478_2026_2223_MOESM1_ESM.docx-5-GS
Genes (10): ARHGAP21, BSN, DLD, DNM1L, DSG3, EPB41L1, MAPT, STXBP1, TIMM8A, YTHDF3
